Paper: PMC10315817
Gene lists read by software from the paper's tables and supplementary files (Rummagene). Names were converted to human gene symbols, whatever the organism studied; row order is not kept.

Column: CAM4-12-13426-s001.pdf-2-Name
Caption: CRISPRdirect software (https://crispr.dbcls.jp/). The two gRNAs used in this study are shown in Table **S1**  Data S1  Click here for additional data file
Genes (9): BCL2L1 CDKN1A HPRT1 GAPDH BAX AXIN2 BCL2 CDKN1B VSNL1

Column: CAM4-12-13426-s001.pdf-7-Gene
Caption: CRISPRdirect software (https://crispr.dbcls.jp/). The two gRNAs used in this study are shown in Table **S1**  Data S1  Click here for additional data file
Genes (22): ADRA2C RNF43 DIO2 PLPPR4 DNM3 TRPM3 CDKN1C CTCFL MAOB FOXL1 AXIN2 PLSCR5 DKK2 STAT4 APCDD1 DISC1 PDE5A CCL2 CLSTN2 NKD1 TIPE3 PTX3

Column: CAM4-12-13426-s001.pdf-8-HS3ST3A1
Caption: CRISPRdirect software (https://crispr.dbcls.jp/). The two gRNAs used in this study are shown in Table **S1**  Data S1  Click here for additional data file
Genes (24): GAD1 MYH7B NEFM AHR ANKRD37 ZNF385A AIMP1 KANK4 SH3GL2 GRB14 PLSCR1 CASZ1 KREMEN1 TBX2 ZNF703 TLL1 SEMA3C MSX2 VSNL1 CEACAM1 TRDN TMPRSS15 STOX1 IL33

Column: CAM4-12-13426-s001.pdf-9-NEFL
Caption: CRISPRdirect software (https://crispr.dbcls.jp/). The two gRNAs used in this study are shown in Table **S1**  Data S1  Click here for additional data file
Genes (15): PLA2G2A LEPR CA5B RHOB ZMAT4 BAMBI PDE3A TNFRSF19 STOX2 PCDH17 ELF1 SFRP1 ZPLD1 CXADR SESN3
